Gene lists read by software from the paper's tables and supplementary files (Rummagene). Names were converted to human gene symbols, whatever the organism studied; row order is not kept.

Genes (13): CENPA, CENPC, CENPH, CENPI, CENPK, CENPL, CENPN, CENPO, CENPP, CENPQ, CENPT, CENPW, H2BC21
Column: gkaf1038.nxml-Table_1-Unnamed_2

Paper: PMC12526914
